Paper: PMC13584386
Gene lists read by software from the paper's tables and supplementary files (Rummagene). Names were converted to human gene symbols, whatever the organism studied; row order is not kept.

Column: 12964_2026_3012_MOESM3_ESM.docx-0-Target_genes
Genes (21): EPHB4 BCL11A SOX2 GATA1 STAT3 NFE2 EPOR STAT5B STAT5A KLF1 KDR PAX6 APLNR RARG MIXL1 SOX17 GAPDH EFNB2 GATA4 FOXA2 RARB
